Source: Rummagene, which extracts columns of genes from supplementary tables. Genes are given as human symbols even where the study used another organism, and not in the table's order.

Genes (11): ARG1, CCL24, IL6, IRAK2, MRC1, NOS2, NOSTRIN, PPARG, SOCS2, SOCS3, TNF
Column: mmr-16-05-7382.nxml--Gene_symbol
Caption: the present study, 18 macrophage polarization-associated genes identified by gene expression profiling (listed in **Table I**)  Differentially-expressed genes in M1 vs. M2 polarized macrophagesRetnlaCHI3L3MRC1NOS2IL23rARG1PPARGSOCS2CCL24SOCS3IL1bIL6TNFIL6stIRAK2NOSTRINIL1r1HIF1a

Paper: PMC5865869
